Source: Rummagene, which extracts columns of genes from supplementary tables. Genes are given as human symbols even where the study used another organism, and not in the table's order.

Genes (47): ADRB2, ALDH1A3, ARHGAP28, ARHGAP29, BAALC, BACH2, CAVIN2, CCN4, CCND1, CD36, CD59, CRISPLD1, DDIT4L, DES, EDN1, FAM167A, FGD4, H2BC12, HDAC9, HECW2, IL17D, LRRN3, LSP1, MYOZ2, NMNAT2, NPAS1, NTN4, PCDH10, PERP, PLAT, RGS7, RNF144B, RUNX2, SCN9A, SGIP1, SH3TC2, SHF, SLC1A3, SMURF2, SPMIP4, SYTL2, TEK, TGFB3, TLR4, TMEM119, TNC, TNFRSF19
Column: 12967_2018_1766_MOESM2_ESM.docx-0-Unnamed_0
Caption: The 53**2**  Additional file 2: Table S2. Gene list

Genes (25): ABCC3, ARHGAP28, BAALC, CCKAR, COLEC12, CRISPLD2, DCLK1, DDIT4L, DES, FBXL22, FGFR2, HR, INHBE, ITGB8, KRT23, LRRC2, NREP, OLFML2B, PIM1, RBP1, RCOR2, TSPAN18, TSPOAP1, VCAM1, VWA1
Column: 12967_2018_Article_1766.nxml--25_genes_with_greatest_fold_decrease
Caption: approximately equal size. Next, we investigated the expression of markers of early passage BMSCs, FGFR**2**  Expression of FGFR2, RUNX2, FGF5, VCAM1, PLAT and ITGB8 by single cells in cluster 3AFGFR2RUNX2FGF5VCAM1PLAT

Genes (24): BMP6, C11orf87, CALB2, COL13A1, CXCL8, DHRS9, DUSP4, ESM1, FAM180A, H1-2, IL13RA2, ITGA2, KCNC4, LIPG, LMO2, MYCT1, MYPN, OLR1, P2RX5, PCDH10, PCOLCE2, PLAT, PRSS3, SHANK2
Column: 12967_2018_Article_1766.nxml--Unnamed_3

Genes (5): FGF5, FGFR2, PLAT, RUNX2, VCAM1
Column: 12967_2018_Article_1766.nxml--Gene

Genes (505): A2M, ABCA13, ABCC3, ABI3BP, ABLIM3, ADA2, ADAM23, ADAMTS1, ADAMTS10, ADAMTS5, ADGRA2, ADGRL4, ADIRF, ADRA2C, ADRB2, AFF3, AJAP1, AK5, ALDH1A3, ALDH1B1, ALDOC, AMT, ANKRD29, ANKRD34A, ANXA10, AP1S3, APOL6, ARAP3, ARHGAP22, ARHGAP28, ARHGAP29, ARHGEF28, ARL4A, ARNT2, ARSB, ASAP3, ATP1A2, ATP1B3, B3GALT2, B3GAT3, BAALC, BACH2, BCAM, BCL2L11, BCL3, BEX1, BEX4, BMF, BMP2, BMP6, BMPER, C11orf87, C11orf91, C1QTNF6, C1orf198, C21orf91, CAB39L, CACNA2D1, CADM1, CALB2, CAND2, CAVIN2, CCDC190, CCDC68, CCKAR, CCN4, CCND1, CCND3, CD36, CD4, CD44, CD55, CD59, CD74, CD9, CDCP1, CDKN1C, CDKN2A, CEBPD, CELSR2, CEP95, CFH, CGREF1, CHST7, CITED4, CLU, COL13A1, COL17A1, COL21A1, COL4A5, COLEC12, COLGALT2, CPED1, CPZ, CRISPLD1, CRISPLD2, CSDC2, CSF2RB, CSGALNACT1, CSMD2, CSRP2, CXCL8, CYB5R1, CYP1B1, CYP26B1, CYTL1, DAAM2, DACT1, DAW1, DCBLD2, DCLK1, DDIT4, DDIT4L, DDX43, DENND2B, DES, DGKG, DHRS9, DKK1, DNAJB4, DNAJB5, DNAJC22, DNAJC6, DNER, DNMBP, DPYSL3, DST, DUSP1, DUSP4, DUSP5, DUSP6, DYNC1H1, EDN1, EDNRA, EFNB3, ELFN1, ELFN2, ENPP2, EPB41L4B, EPG5, ESM1, ETV1, F2RL1, FAHD2B, FAM167A, FAM180A, FAM3C, FAT1, FBXL22, FES, FGD4, FGF1, FGF7, FGFR2, FGL2, FHL3, FIBIN, FJX1, FLG, FLNC, FMN2, FMO3, FNDC4, FOSL1, FOXO1, FOXP1, FOXQ1, FRMPD3, FST, GABARAPL1, GABBR1, GABRE, GAL, GAL3ST4, GALNT3, GALNT5, GALNT6, GAS7, GBP1, GGT5, GLI3, GLRX, GPAT2, GPNMB, GPR155, GPX3, GRAMD1B, GRB14, GRIK2, GSDMD, GYPC, H1-2, H2AC6, H2BC12, H2BC21, H2BC5, H3C4, HAS3, HBEGF, HDAC9, HECW2, HERC4, HHIP, HIPK2, HMGA1, HMGA2, HR, HSPB8, HTR7, ID1, IFIT1, IFIT2, IFITM1, IFT81, IGFBPL1, IL13RA2, IL17D, IL33R, IL7R, INHBE, INPP5J, ITGA2, ITGA4, ITGA6, ITGB6, ITGB8, ITPR3, ITPRID2, JADE2, JPH2, KCNC4, KCND3, KCNE4, KCNH1, KCNK3, KCNN4, KCNQ5, KCTD4, KIAA0408, KIAA1549L, KIF26B, KISS1, KIT, KLF9, KRT15, KRT23, KRT86, KRTAP2-3, LAMA3, LAMC2, LCTL, LDB3, LIPA, LIPG, LMO2, LMOD1, LOC728392, LOX, LRP8, LRRC2, LRRC61, LRRN3, LSP1, MACF1, MACIR, MAP2, MARCHF4, MARCKSL1, MCFD2, MCOLN1, MDFI, MDGA1, MELTF, MGAT5, MGLL, MID1, MME, MMP11, MN1, MPC2, MRAP2, MSC, MT2A, MUC1, MYCT1, MYH10, MYO10, MYOZ2, MYPN, MYRF, NAALADL1, NACAD, NALF1, NCAM1, NCEH1, NCF2, NCKAP5, NCLN, NDNF, NEK10, NFYB, NHSL2, NIPAL3, NMNAT2, NOP53, NPAS1, NPTX1, NREP, NRP2, NT5E, NTN4, NTNG1, OLFML2B, OLFML3, OLR1, OPLAH, P2RX5, P3H2, PADI1, PADI2, PAN2, PCDH10, PCK2, PCOLCE2, PCSK9, PDLIM3, PDPN, PELI2, PER2, PER3, PERP, PGGHG, PHLDA1, PHLDA2, PHYHD1, PIM1, PKIB, PLA2G15, PLAT, PLAU, PLAUR, PLCB4, PLTP, PLXNA2, PNMA2, PNP, PODXL, PPP1R12B, PPP1R14C, PRADC1, PRDM1, PREX1, PRG4, PRPF40B, PRRT2, PRSS23, PRSS3, PSG2, PSG4, PSG5, PSMB9, PTGDS, PTGFR, PTGS1, PTHLH, PTK7, PTN, QPCT, QPCTL, RAB11FIP1, RAB3A, RANGAP1, RASGRP1, RASSF2, RBP1, RBP4, RCOR2, RDH5, RELN, RELT, RFLNA, RGMA, RGMB, RGS4, RGS7, RIMS3, RNF144B, ROBO3, RRAD, RUNX2, RUNX3, SAMD3, SARM1, SAT1, SBSN, SCN9A, SCRG1, SCUBE3, SELENBP1, SEMA3A, SEMA4G, SEMA7A, SEPTIN4, SERPINB7, SERPINE1, SERPINF1, SERPING1, SERPINI1, SFR1, SGIP1, SH2D5, SH3TC2, SHANK2, SHF, SHROOM2, SLC16A2, SLC17A5, SLC1A1, SLC1A3, SLC20A1, SLC2A12, SLC39A8, SLC43A3, SLC7A4, SLC9A7, SMAGP, SMIM43, SMURF2, SNTB1, SOCS2, SORBS2, SOX4, SPEG, SPMIP4, SPRY2, SPRY4, SSBP2, SSPN, STAMBPL1, STOML1, STX1A, SUGCT, SV2A, SVIL, SYNM, SYT1, SYT12, SYT14, SYTL2, SYTL3, TEK, TET1, TFAP2A, TFPI, TGFB3, TGFBR1, TGFBR2, TGIF2, THSD4, TIMP1, TINAGL1, TLL2, TLR4, TM4SF1, TMEM106A, TMEM119, TMEM158, TMEM171, TMEM178B, TMEM200A, TMEM52B, TNC, TNFAIP2, TNFAIP3, TNFRSF10D, TNFRSF19, TNFRSF21, TNFSF9, TNS2, TNS3, TOR1B, TPD52L1, TRAF5, TRIM58, TSPAN13, TSPAN18, TSPOAP1, UACA, UBASH3B, ULBP2, UNC5C, VANGL2, VCAM1, VEPH1, VSTM2L, VWA1, WNT5B, XG, YPEL1, ZIC1, ZNF281, ZNF608, ZNF711, ZNF853, ZSWIM4
Column: 12967_2018_1766_MOESM1_ESM.csv--Unnamed_0
Caption: we classified passages 4 and 6 cells as early passages and passages 9 and **1**  Additional file 1: Table S1. Gene list

Paper: PMC6330466
